Paper: PMC11829366
Gene lists read by software from the paper's tables and supplementary files (Rummagene). Names were converted to human gene symbols, whatever the organism studied; row order is not kept.

Column: 12967_2025_6112_MOESM1_ESM.docx-1-Primer_name
Genes (6): IFIT1, IFIT2, ISG15, ISG20, MX1, RSAD2
